Paper: PMC11735815
Gene lists read by software from the paper's tables and supplementary files (Rummagene). Names were converted to human gene symbols, whatever the organism studied; row order is not kept.

Column: 12672_2025_1791_MOESM5_ESM.xlsx-final_gene_detailed-Unnamed_1; 12672_2025_1791_MOESM5_ESM.xlsx-final_gene_detailed-Unnamed_4
Genes (6): CCT7, CLCN3, EIF2S1, PTBP1, SNW1, TCP1

Column: 12672_2025_1791_MOESM6_ESM.xlsx-result_rna_cor_sig-Supplementary_Table_3_The_writer_-related_DEGs
Genes (20): ADAR, ADARB1, CLP1, CPSF1, CPSF2, CPSF3, CPSF4, CSTF1, CSTF2, METTL14, METTL3, PABPN1, PCF11, RBM15, RBM15B, TRMT10C, TRMT6, TRMT61A, WTAP, ZC3H13

Column: 12672_2025_1791_MOESM6_ESM.xlsx-result_rna_cor_sig-Unnamed_1
Genes (414): AASDH, ABCE1, ABL1, ACIN1, ACP1, ADCK5, AHCTF1, AKAP11, ALKBH4, ANKFY1, ANKRD13D, ANKRD17, ANKS1A, AP1G1, AP5M1, APC, APPBP2, ARHGEF11, ARID1A, ARID1B, ARNT, ARPC1A, ASH1L, ASXL2, ATG5, ATP5MF-PTCD1, ATRIP, ATXN1L, ATXN3, ATXN7L3, BAG5, BAP1, BAZ1B, BAZ2A, BCL9, BCLAF1, BICRAL, BIRC6, BMS1, BOD1L1, BPTF, BRD4, BRF1, BRPF1, BTAF1, CAPN10, CCNK, CCNL1, CCT7, CDC27, CDK12, CELF1, CENPO, CEP131, CEP350, CFAP97, CHD8, CLASP1, CLCN3, CMSS1, COPA, COPS6, CPSF6, CREB1, CREBBP, CREBZF, CRNKL1, CSNK2A1, CTCF, CTR9, CWC22, DCAF1, DCAF7, DDX1, DDX17, DDX3X, DDX46, DDX6, DEK, DHX30, DICER1, DIP2A, DIP2B, DIS3, DMTF1, DNAJB14, DYNC1LI2, E2F6, EHMT1, EIF2S1, EIF3A, EIF4E, EIF4G1, EIF4G3, EIF5, EIPR1, ELAVL1, ELF1, ELF2, EP300, ERCC6L2, ESF1, ETV3, EWSR1, EXOC2, EXOC5, EZH1, FAM168B, FAM199X, FAM76B, FBXL6, FBXW11, FBXW2, FCF1, FNBP4, FUBP3, FYTTD1, G3BP2, GATAD2B, GBF1, GIGYF2, GLI4, GNL3L, GPAA1, GPATCH4, GPATCH8, GTF2A1, HBS1L, HCFC1, HEATR5B, HEG1, HIF1AN, HMG20A, HNRNPA2B1, HNRNPD, HNRNPH3, HNRNPK, HNRNPM, HNRNPR, HNRNPU, HSP90AA1, ILF3, INTS6, IP6K1, ISG20L2, ISY1-RAB43, ITCH, IWS1, KAT2A, KAT6B, KAT7, KATNA1, KDM5B, KHDRBS1, KIDINS220, KIFC2, KLHL20, KMT2A, KPNA1, KPNA6, LARP1, LARP7, LARS2, LIN54, LRRC14, LTBP2, MAP4, MAPK1, MATR3, MCM7, MCM8, MED1, MEF2D, METTL17, MFAP3, MGA, MGME1, MPHOSPH10, MPHOSPH8, MROH1, MSH2, MSH6, MTA1, MTIF2, MYCBP2, NAA50, NAF1, NBPF12, NBR1, NEDD1, NEK1, NEK4, NEMF, NFATC2IP, NFKB1, NKTR, NOL10, NPHP3, NPIPA1, NPIPB5, NSD1, NSFL1C, NSRP1, NUCLEOLIN, NUFIP1, NUP153, OLFML1, OPA1, OSBP, OTUD4, OTUD7B, OXSR1, PACS2, PAK2, PARP1, PARP10, PARP2, PBRM1, PCMT1, PCNA, PDAP1, PDE12, PDS5B, PEAK1, PGGT1B, PHAX, PHF3, PHRF1, PIK3CA, PIKFYVE, PLEKHA3, PNISR, PNPT1, POGK, POGZ, POLR2A, POLR3F, POM121, PPIG, PPIL4, PPM1G, PPP1R16A, PPP2R5E, PRPF38B, PRPF40A, PRRC2A, PRRC2B, PRRC2C, PTBP1, PTCD1, PTPN11, PTPN23, PUM1, PUM2, QRICH1, QTRT1, RAB3GAP1, RAD54L2, RAE1, RANBP2, RAPGEF2, RBBP6, RBM12, RBM12B, RBM25, RBM26, RBM27, RBM33, RBM5, REV1, RHPN1, RIF1, RNASEH1, RNF123, RNF20, RNF31, RNF6, ROCK1, ROCK2, RPRD2, RSF1, RTF2, SAFB, SAP130, SCAF8, SCAP, SCRIB, SDAD1, SEC23IP, SEC24B, SETD2, SETD5, SF1, SF3A1, SF3B6, SHARPIN, SIN3A, SLAIN2, SLC25A44, SLC4A1AP, SMARCA5, SMARCAD1, SMARCC1, SMC3, SMCHD1, SMCR8, SMG7, SMG8, SMNDC1, SNRNP200, SNRPB2, SNW1, SNX27, SOS1, SP2, SPTY2D1, SRCAP, SRF, SRRT, SRSF1, SSRP1, STK35, STX17, SUPT6H, SVEP1, SYNCRIP, SYNRG, TAF1, TAF15, TAF6, TAOK1, TARDBP, TATDN2, TBC1D5, TCP1, TEDC1, TELO2, TEPSIN, TGFBRAP1, THRAP3, TMEM131, TMEM184C, TMEM192, TMX1, TNKS2, TNPO1, TNRC18, TNRC6A, TOMM70, TOP2B, TOR1AIP1, TOX4, TRAPPC11, TRIM33, TRIM44, TRIM52, TRIP11, TRIP12, TRRAP, TSLIG3B, TUG1, UBAP2L, UBE2D3, UBE2Q1, UBQLN4, UBR7, UBTF, UBXN2A, USO1, USP19, USP24, USP38, USP47, USP7, UTP14A, UTP14C, VAPB, VEZF1, VTA1, VWA8, WAC, WDCP, WDFY3, WDR26, WDR3, WDR82, XPO4, XRN2, YLPM1, YTHDC1, YWHAQ, YY1, YY1AP1, ZBED4, ZBTB17, ZC3H11A, ZC3H3, ZC3H4, ZC3HC1, ZDHHC5, ZFAND3, ZFP91, ZFTRAF1, ZNF106, ZNF142, ZNF148, ZNF224, ZNF445, ZNF609, ZNF619, ZNF692, ZNF707, ZNF770, ZRANB1

Column: 12672_2025_1791_MOESM7_ESM.xlsx-Univar_result_after_cor_final-Supplementary_Table_4_The_DEGs_identified_by_Univariate_Cox_analysis
Genes (65): ABCE1, ACP1, AHCTF1, ARPC1A, BAG5, BMS1, CCT7, CDC27, CENPO, CLCN3, COPS6, CPSF6, CRNKL1, CTCF, DIP2B, EIF2S1, EIF4G1, ELAVL1, HNRNPA2B1, HNRNPD, HNRNPK, HNRNPM, HNRNPR, HNRNPU, HSP90AA1, IWS1, KHDRBS1, KPNA1, LARP1, MCM8, MTIF2, NAA50, NAF1, NEDD1, NOL10, NUCLEOLIN, NUFIP1, PAK2, PARP1, PCNA, PDAP1, PPM1G, PTBP1, RAE1, RBM27, SMG7, SMNDC1, SNW1, SRSF1, SSRP1, SYNCRIP, TAF15, TARDBP, TCP1, TMX1, TNPO1, TRIP12, TSLIG3B, UBE2D3, UBE2Q1, UBXN2A, VTA1, WDR3, YY1, ZDHHC5
